Gene lists read by software from the paper's tables and supplementary files (Rummagene). Names were converted to human gene symbols, whatever the organism studied; row order is not kept.

Genes (34): ACSF2, ACTB, ADH5, ALDOA, ANXA4, CMPK1, CNN3, CRYAB, DLST, ENO1, GAPDH, HNRNPC, HNRNPD, HSPA1A, HSPA1B, HSPA6, HSPA8, HSPB1, HSPD1, MAP2K2, NDRG1, NLN, NPM1, PACSIN2, PAPSS2, PEPD, PPM1G, PRDX2, PSAT1, RCN2, RELA, SOD2, SORD, TPI1
Column: fgene-15-1380495.nxml-TABLE_1-Unnamed_2

Paper: PMC11199678
